Paper: PMC3437299
Gene lists read by software from the paper's tables and supplementary files (Rummagene). Names were converted to human gene symbols, whatever the organism studied; row order is not kept.

Column: PD2012-151039.nxml--Protein_name
Caption: aspects of PD. In the following years, other genes implicated in PD were discovered (**Table 1**)  Genes associated with Parkinson's disease linkageα-synuclein (SNCA)Parkin¿?UCH-L1PINK1DJ-1LRRK2ATP13A2GIGYF2HTRA2/OMIPLA2G6FBXO7
Genes (7): GIGYF2 ATP13A2 FBXO7 PLA2G6 PARK7 LRRK2 PINK1
